Paper: PMC8042258
Gene lists read by software from the paper's tables and supplementary files (Rummagene). Names were converted to human gene symbols, whatever the organism studied; row order is not kept.

Column: Table_2.XLSX-Table_S2-Table_S2_The_differentially_expressed_genes_in_GSE104687
Caption: 1,329 DEGs in GSE104687, including 518 DEGs up-regulated and 811 DEGs down-regulated (Figure 2B; **Supplementary Table 2**)  The differentially expressed genes in GSE104687  Click here for additional data file
Genes (1041): A2M, ABCC10, ABCC4, ABHD17A, ABTB2, ACAA2, ACADL, ACADSB, ACAP2, ACAP3, ACBD7, ACHE, ACKR3, ACO1, ACOT9, ACOX1, ACSBG1, ACSF2, ACSL5, ACSS3, ACTA2, ADAM28, ADAMTS18, ADAMTS9, ADAP1, ADCK5, ADCY2, ADCY5, ADGRV1, ADH1B, ADH5, ADHFE1, ADI1, ADIPOR1, ADIRF, ADORA1, AFAP1L1, AGAP1, AGBL5, AGL, AGMAT, AGO4, AGRN, AGT, AHCYL1, AIDA, AK3, AKT1S1, ALDH1L1, ALDH2, ALDH6A1, ALDH9A1, ALPL, AMIGO3, ANGPT2, ANKH, ANKLE2, ANTKMT, ANXA3, ANXA7, AP3S2, APBA3, APC2, APEX1, APH1B, APOLD1, AQP4, ARHGAP19, ARHGAP42, ARHGEF10L, ARL16, ARL17B, ARL3, ARMC5, ARMC6, ARPIN, ASAH1, ASPHD1, ATF4, ATP13A1, ATP13A4, ATP5F1D, ATP8B4, ATXN7L2, AXIN1, B3GALT6, B4GALT4, B9D1, BACC1, BAHCC1, BBOX1, BBS2, BMP2, BMP2K, BMP6, BMPR1B, BNIP2, BPHL, BRD1, BRF1, BRICD5, BRPF3, BSDC1, BTG2, BTN2A2, BTN3A1, BTN3A3, C16orf46, C19orf47, C1S, C1orf162, C1orf54, C1orf87, C20orf203, C2CD2, C3orf70, C5, C7, C8orf33, C8orf82, CA2, CABCOCO1, CACTIN, CADM1, CALCOCO2, CAMKMT, CAPN15, CAT, CAVIN2, CCDC102B, CCDC126, CCDC137, CCDC163, CCDC170, CCDC191, CCDC62, CCDC85B, CCDC9, CCT6B, CD109, CD300A, CD302, CD52, CD59, CD86, CDC14A, CDC25B, CDHR1, CDK2, CDK2AP2, CDRT4, CEP57, CEP85L, CFH, CGN, CHPT1, CHRM5, CHST12, CHSY1, CIP2A, CLDN15, CLEC7A, CLHC1, CLK4, CLTCL1, CLU, CLUH, CLUL1, CLXN, CMKLR1, CNDP1, CNN1, CNN3, CNNM2, CNOT1, CNTF, COG5, COL11A2, COLQ, COMMD6, COPZ1, CORT, COX15, CP, CPEB4, CPED1, CPLX3, CPNE1, CPNE3, CPSF1, CPT1A, CPVL, CRB1, CRIM1, CRISPLD2, CROCC, CROT, CRYL1, CRYZL1, CSDC2, CSF1R, CSF2RA, CSGALNACT1, CTDP1, CTSC, CTSO, CTU2, CXCL2, CXXC1, CXXC5, CYB5R1, CYBRD1, CYFIP1, CYP2R1, CYTL1, DAO, DAZAP1, DBP, DCAF11, DCLRE1B, DCN, DCTD, DDB1, DDX11, DDX39A, DDX3X, DDX3Y, DDX60, DECR1, DENND4B, DENND4C, DES, DHFR, DHRS12, DHX37, DHX38, DHX58, DHX8, DIRAS3, DLG5, DMWD, DNAH7, DNALI1, DNASE1, DNASE1L1, DNASE1L2, DNASE2, DNMT1, DNMT3A, DOHH, DOT1L, DPH6, DPP9, DPYSL4, DRAM2, DRC1, DRC11, DSC2, DUS3L, DUSP16, DUSP7, DXO, DYNLT1, E4F1, ECI2, ECT2, EDN1, EEF1A1, EEF1G, EEPD1, EFEMP1, EFEMP2, EHHADH, EIF1AY, EIF2B2, EIF2S3, EIF3D, EIF3F, EIF3L, EIF4EBP3, ELAVL1, ELAVL3, ELOVL2, ELOVL7, EMX2, ENDOG, ENGASE, ENTR1, EPAS1, EPC1, EPHB2, EPHX2, EPM2A, ERBB2, ERG, ERGIC3, ESYT2, ETFA, ETFDH, ETNK2, ETNPPL, ETS1, EXOSC3, EYA1, F11R, F3, FABP7, FAHD2A, FAM13B, FAM149A, FAM168A, FAM184A, FAM193A, FAM43B, FAM47E, FASN, FBF1, FBLN5, FBXL14, FBXL5, FERMT2, FEZ2, FGF2, FHL3, FHL5, FIBIN, FIZ1, FKBP14, FKBP5, FKBP9, FLCN, FLI1, FLRT1, FLYWCH2, FN3K, FOXK2, FPGT-TNNI3K, FPR1, FPR3, FRG1, FSCN1, FSIP2, FSTL1, FXYD1, FYB1, FYN, FZD6, G0S2, GAB3, GABRG1, GALNS, GALNT4, GAN, GAREM2, GAS2L1, GDAP2, GDF11, GDPD2, GGPS1, GGT5, GGTA1, GIMAP2, GIMAP4, GIMAP5, GJA1, GJA4, GLG1, GLIS2, GLUD1, GMFG, GMNN, GNAZ, GNB1L, GNS, GOLGA3, GOLGA8B, GOLGA8R, GOLM2, GORASP1, GOSR2, GPAM, GPATCH1, GPD2, GPR107, GPR137B, GPR160, GPR34, GPR75-ASB3, GPS2, GPX3, GPX7, GRAMD1C, GRB2, GRID2, GSAP, GSS, GSTCD, GSTM2, GSTM3, GSTM4, GSTT2B, GSTZ1, GTF2H2, GTF2H3, GTPBP6, GYG1, H1-2, H3C13, H4C2, HADH, HADHA, HADHB, HAGHL, HAUS4, HBA1, HBA2, HBB, HCLS1, HCN2, HCST, HDAC3, HDAC5, HDDC3, HEATR3, HEBP2, HEPH, HEPN1, HES6, HEXA, HEXIM1, HFE, HLA-B, HLA-DMA, HLA-DMB, HLA-DOA, HLA-DQA2, HLA-DQB1, HLA-DRB1, HLA-E, HM13, HMGB3, HMGCL, HOOK2, HPR, HPS1, HSCB, HSD11B1, HSD17B1, HSD17B11, HSD17B12, HSD17B8, HSDL2, HSP90AA1, HSPA5, HSPB2, IBA57, ID4, IER5L, IFI27, IFITM3, IFNGR1, IFT52, IFT70A, IGFBP3, IGFBP7, IGSF6, IL10RA, IL13RA1, IL18, IL33, IL33R, IL6ST, ILK, IMMP1L, IMPA2, IMPACT, INF2, INPP5D, INTS1, INTS15, INTU, IPO4, IRAK3, IRF2BP1, ISG20, ITGA1, ITGAV, ITM2C, ITPK1, ITPR2, JAK2, JUND, KCNJ5, KDM2B, KDM3B, KDM5C, KDM5D, KDM8, KHSRP, KLHL17, KLHL27, KPNB1, KRI1, LAPTM4A, LCOR, LDB1, LDLRAD3, LENG1, LEPR, LEPROT, LGALS3, LGR4, LIME1, LIX1, LMOD1, LOC102723564, LONP2, LPL, LRMDA, LRRC34, LRRC37A2, LRRC4B, LRRC61, LRRC9, LY86, MAEL, MAFG, MAFK, MAOA, MAP2K7, MAP3K14, MAP7D1, MARK2, MAX, MBD3, MCM3, MCM6, MCOLN1, MDK, MECP2, MED29, MERTK, METTL6, MEX3D, MGAT4C, MGME1, MGMT, MGST1, MIB2, MID1IP1, MIF4GD, MKS1, MLST8, MPV17L, MR1, MRC1, MRNIP, MRO, MRPL10, MRPS14, MRPS27, MRPS9, MS4A4E, MS4A6A, MS4A7, MSH3, MT1G, MT1H, MTFP1, MTLN, MTM1, MUS81, MYADM, MYBBP1A, MYBPC1, MYL9, MYO5C, MZF1, N4BP2L1, NAA35, NAA60, NAAA, NACC1, NADK2, NAGA, NAT8, NAV2, NBPF11, NCF2, NCOR2, NDUFS7, NEDD8-MDP1, NEK11, NEXN, NFIC, NFIX, NFKBIB, NFXL1, NHERF2, NHLRC3, NICOL1, NID1, NIT2, NLGN4Y, NLRP3, NOL12, NOSTRIN, NPIPA8, NPRL3, NR2C2, NRG2, NSD1, NSUN6, NTRK2, NTSR2, NUBP2, NUDT2, NUP62, OLFML2A, OS9, OSBP2, OSBPL11, OSBPL5, OSGIN1, OTULINL, P2RX4, PABPN1, PACRG, PALD1, PAMR1, PANX2, PAPLN, PAPSS2, PBLD, PBXIP1, PCBP1, PCDH11Y, PCDHGB2, PCK2, PCNX1, PCTP, PDE3B, PDE5A, PDGFC, PDK4, PDP2, PECAM1, PELP1, PER2, PEX11A, PEX19, PEX5, PEX7, PGAM2, PGAP3, PHRF1, PIK3C2A, PIK3IP1, PIM3, PINX1, PLAAT5, PLEKHM1, PLPP3, PLPP5, PLPP6, PLPP7, PLSCR1, PLSCR4, PLXNA3, PLXNC1, PM20D2, PMEPA1, PMM2, PNPLA4, PNPLA8, POLL, POLR3H, POMZP3, PON2, POU2AF3, POU3F3, PPIL6, PPM1K, PPM1M, PPP4R3A, PPRC1, PRDM15, PRKCD, PRKD3, PRMT9, PRORP, PROS1, PRR13, PRSS23, PRSS35, PSD4, PSG5, PSMB1, PTGR2, PTN, PTTG2, PXMP2, PYGB, PYGM, QDPR, QSOX2, RAB11B, RAB31, RAB34, RABEP2, RABEPK, RABL3, RACK1, RAD52, RBBP7, RBM14, RBM25, RBM4, RCC2, REC8, REPIN1, RERE, RERGL, RGMA, RGN, RGS10, RGS18, RGS20, RGS22, RHOBTB3, RIC1, RIDA, RMI2, RNASE2, RNASE4, RNASE6, RNASEH2C, RNF144B, RNF181, RNF19A, RNF4, RPA1, RPGR, RPL14, RPL15, RPL17, RPL23, RPL23A, RPL27, RPL3, RPL36A, RPL41, RPL7A, RPL9, RPLP0, RPS15A, RPS20, RPS26, RPS27, RPS4X, RPS4Y1, RPS7, RPTOR, RRAGB, RRM1, RRP1, RRS1, RSPH4A, RTEL1, RXRG, S100A12, S1PR1, SAC3D1, SAMD1, SAMD4A, SAMD8, SAMD9L, SAMM50, SBF2, SCAND1, SCAPER, SCIN, SCML1, SCP2, SCRG1, SCRIB, SDC2, SDK2, SEMA3F, SERP1, SERPINB9, SERPING1, SERTAD4, SH3BGRL, SHE, SHISA4, SIGLEC8, SIRPB2, SIRT6, SKI, SLC12A8, SLC14A1, SLC16A1, SLC18B1, SLC1A3, SLC1A4, SLC1A5, SLC22A5, SLC25A18, SLC25A20, SLC25A24, SLC26A2, SLC27A3, SLC27A5, SLC2A1, SLC2A5, SLC30A10, SLC35E2B, SLC37A4, SLC38A10, SLC38A2, SLC44A2, SLC44A3, SLC46A3, SLC4A4, SLC5A3, SLC7A11, SLCO2B1, SMAD1, SMIM10, SMN2, SMOC2, SMTN, SNRNP200, SPACA6, SPARCL1, SPATA17, SPDYE10, SPDYE9, SPHK2, SPRN, SPTLC1, SQOR, SRCIN1, SRGN, SRI, SRP9, SRPX2, SSNA1, SSPN, SSR3, ST6GAL1, STAT1, STK17B, STK40, STOM, STOX1, STOX2, STX16, SUCLG2, SULT1C4, SUOX, SURF6, SVIL, SYNC, SYS1, TACC1, TAF1C, TAF3, TAFA5, TAGLN, TARBP2, TARP, TAS2R10, TAS2R13, TATDN2, TBC1D10B, TBC1D3K, TBC1D3L, TBXAS1, TCOF1, TCTN3, TDP1, TEDC1, TEK, TEKT4, TEPSIN, TFAP4, TFEC, TFRC, TGFBR1, TGIF2-RAB5IF, TGM2, THBS4, THNSL2, THOC6, THRA, THSD4, TIGAR, TIMELESS, TIMP1, TIMP3, TIMP4, TIPE2, TK2, TLCD1, TLE2, TLR2, TLR3, TLR7, TMBIM6, TMCC2, TMEM100, TMEM107, TMEM119, TMEM131L, TMEM132A, TMEM150B, TMEM150C, TMEM168, TMEM176B, TMEM184B, TMEM192, TMEM231, TMEM35B, TMEM47, TMEM87B, TMEM9B, TMIGD3, TMOD3, TMSB15B, TMSB4Y, TNFSF13B, TNIP1, TOX4, TP53BP2, TP53I3, TPTEP2-CSNK1E, TRIB2, TRIM22, TRIM41, TRIM47, TRIM52, TRIM68, TRIM8, TRMT1, TRMT61A, TRPC1, TSC2, TSC22D2, TSC22D3, TSG101, TSPAN31, TSPAN33, TSPAN6, TUFM, TXNIP, TXNL4B, TXNRD3, TYW1B, UBA7, UBE2L6, UBR5, UNG, URB1, USE1, USP17L15, USP17L2, USP17L22, USP17L4, USP17L7, USP31, USP39, USP9X, USP9Y, UTY, VARS2, VEGFA, VIM, VIPAS39, VPS37C, VPS39, VSIG4, VSIR, VWF, WBP2NL, WDR24, WDR4, WDR6, WDR83, WDSUB1, WLS, XAB2, YIPF2, YIPF6, YJU2, ZBED1, ZBTB45, ZC3H3, ZC3H4, ZCCHC17, ZDHHC8, ZFAT, ZFP64, ZFP90, ZFP91, ZFX, ZFY, ZFYVE21, ZMYM1, ZNF124, ZNF175, ZNF184, ZNF224, ZNF236, ZNF251, ZNF256, ZNF266, ZNF268, ZNF28, ZNF30, ZNF320, ZNF324, ZNF335, ZNF385A, ZNF408, ZNF414, ZNF43, ZNF432, ZNF444, ZNF517, ZNF524, ZNF605, ZNF655, ZNF728, ZNF761, ZNF768, ZNF77, ZNF775, ZSWIM5, ZSWIM8
